Source: Rummagene, which extracts columns of genes from supplementary tables. Genes are given as human symbols even where the study used another organism, and not in the table's order.

Genes (5): RPS27, RPS16, RPS28, RPS19, RPS24
Column: OPEN-15-e70348-s001.pdf-0-S2

Paper: PMC13812929
